Source: Rummagene, which extracts columns of genes from supplementary tables. Genes are given as human symbols even where the study used another organism, and not in the table's order.

Genes (7): ACTA2, CALD1, MYH11, S100A4, SMTN, SPP1, VIM
Column: 395_2024_Article_1053.nxml-Table_1-Gene_code

Genes (20): COL3A1, EFEMP2, FBN1, FBN2, FLNA, FOXE3, LOX, MAT2A, MFAP2, MYH11, MYLK, NOTCH1, PRKG1, SKI, SLC2A10, SMAD2, SMAD3, SMAD4, TGFB3, TGFBR1
Column: 395_2024_Article_1053.nxml-Table_2-Clinical_grade

Genes (10): CCL5, DEFB1, GDF15, ICAM1, JUP, MMP2, MMP3, MMP9, TIMP1, TREML2
Column: 395_2024_Article_1053.nxml-Table_3-Category

Paper: PMC11143007
